Source: Rummagene, which extracts columns of genes from supplementary tables. Genes are given as human symbols even where the study used another organism, and not in the table's order.

Genes (805): A1CF, ABRAXAS1, ABRAXAS2, ACACA, ACTB, ACTL6A, ACTL6B, ACTR3B, ACTR5, ACTR6, ACTR8, ADNP, AEBP2, AFF1, AICDA, AIRE, AKAP1, ALKBH1, ANP32A, ANP32B, ANP32E, APBB1, APEX1, APOBEC1, APOBEC2, APOBEC3A, APOBEC3B, APOBEC3C, APOBEC3D, APOBEC3F, APOBEC3G, ARID1A, ARID1B, ARID2, ARID4A, ARID4B, ARRB1, ASF1A, ASF1B, ASH1L, ASH2L, ASXL1, ASXL2, ASXL3, ATAD2, ATAD2B, ATAT1, ATF2, ATF7IP, ATF7IP2, ATM, ATN1, ATR, ATRX, ATXN7, ATXN7L3, AURKA, AURKB, AURKC, AUTS2, BABAM1, BABAM2, BACC1, BAHCC1, BAHD1, BANP, BAP1, BARD1, BAZ1A, BAZ1B, BAZ2A, BAZ2B, BCOR, BCORL1, BMAL1, BMI1, BPTF, BRCA1, BRCA2, BRCC3, BRD1, BRD10, BRD2, BRD3, BRD4, BRD7, BRD8, BRD9, BRDT, BRMS1, BRMS1L, BRPF1, BRPF3, BRWD1, BRWD3, BUB1, CARM1, CBX1, CBX2, CBX3, CBX4, CBX5, CBX6, CBX7, CBX8, CDC6, CDC73, CDK1, CDK17, CDK2, CDK3, CDK5, CDK7, CDK9, CDY1, CDY2A, CDYL, CDYL2, CECR2, CHAF1A, CHAF1B, CHD1, CHD1L, CHD2, CHD3, CHD4, CHD5, CHD6, CHD7, CHD8, CHD9, CHEK1, CHRAC1, CHUK, CIRSR, CIT, CLNS1A, CLOCK, CRB2, CREBBP, CSNK2A1, CSNK2B, CTBP1, CTBP2, CTCF, CTCFL, CTR9, CUL1, CUL2, CUL3, CUL4A, CUL4B, CUL5, CXXC1, CYP11A1, DAPK3, DAXX, DDB1, DDB2, DDX21, DDX50, DEK, DHX9, DIDO1, DMAP1, DNAJC1, DNAJC2, DND1, DNMT1, DNMT3A, DNMT3B, DNMT3L, DNTTIP2, DOT1L, DPF1, DPF2, DPF3, DPPA3, DPY30, DR1, DTX3L, DZIP3, E2F6, EED, EHMT1, EHMT2, EID1, EID2, EID2B, ELP1, ELP2, ELP3, ELP4, ELP5, ELP6, EMSY, ENY2, EP300, EP400, EPC1, EPC2, ERBB4, ERCC6L, ETV6, EXOSC1, EXOSC2, EXOSC3, EXOSC4, EXOSC5, EXOSC6, EXOSC7, EXOSC8, EXOSC9, EYA1, EYA2, EYA3, EYA4, EZH1, EZH2, FBL, FBRS, FBRSL1, FBXL19, FBXO44, FBXW9, FKBP1A, FKBP2, FKBP5, FMR1, FOXA1, FOXO1, FOXP1, FOXP2, FOXP3, FOXP4, G2E3, GADD45A, GADD45B, GADD45G, GATAD1, GATAD2A, GATAD2B, GFI1, GFI1B, GLYR1, GSE1, GTF2I, GTF3C4, H2AZ1, HASPIN, HAT1, HCFC1, HCFC2, HDAC1, HDAC10, HDAC11, HDAC2, HDAC3, HDAC4, HDAC5, HDAC6, HDAC7, HDAC8, HDAC9, HDGF, HDGFL1, HDGFL3, HELLS, HIF1AN, HINFP, HIRA, HIRIP3, HJURP, HLCS, HLTF, HMG20A, HMG20B, HMGB1, HMGN1, HMGN2, HMGN3, HMGN4, HMGN5, HP1BP3, HR, HSPA1A, HSPA1B, HSPBAP1, HUWE1, IKZF1, IKZF3, ING1, ING2, ING3, ING4, ING5, INO80, INO80B, INO80C, INO80D, INO80E, INTS12, JADE1, JADE2, JADE3, JAK2, JARID2, JDP2, JMJD1C, JMJD4, JMJD6, JMJD8, KANSL1, KANSL2, KANSL3, KAT2A, KAT2B, KAT5, KAT6A, KAT6B, KAT7, KAT8, KDM1A, KDM1B, KDM2A, KDM2B, KDM3A, KDM3B, KDM4A, KDM4B, KDM4C, KDM4D, KDM5A, KDM5B, KDM5C, KDM5D, KDM6A, KDM6B, KDM7A, KDM8, KEAP1, KMT2A, KMT2B, KMT2C, KMT2D, KMT2E, KMT5A, KMT5B, KMT5C, L3MBTL1, L3MBTL2, L3MBTL3, L3MBTL4, LAS1L, LBR, LEO1, LIN9, LOX, LOXL1, LOXL2, LOXL3, LOXL4, LRWD1, MAP3K7, MAPKAPK3, MASTL, MAX, MAZ, MBD1, MBD2, MBD3, MBD3L1, MBD3L2, MBD4, MBD5, MBD6, MBIP, MBTD1, MCRS1, MDC1, MEAF6, MECOM, MECP2, MEN1, MGA, MLH1, MLLT1, MLLT10, MLLT6, MORF4L1, MORF4L2, MOV10, MPHOSPH8, MRGBP, MRM3, MSH6, MSL1, MSL2, MSL3, MST1, MTA1, MTA2, MTA3, MTF2, MYBBP1A, MYO1C, MYSM1, NAA60, NAP1L1, NAP1L2, NAP1L3, NAP1L4, NASP, NAT10, NBN, NCOA1, NCOA2, NCOA3, NCOA6, NCOR1, NCOR2, NEK6, NEK9, NFRKB, NFX1, NFYB, NFYC, NIPBL, NOC2L, NPAS2, NPM1, NPM2, NPTXR, NSD1, NSD2, NSD3, NSL1, NUCLEOLIN, OGA, OGT, ORC1, PADI1, PADI2, PADI3, PADI4, PAF1, PAGR1, PAK2, PARG, PARP1, PARP2, PARP3, PAXIP1, PBK, PBRM1, PCGF1, PCGF2, PCGF3, PCGF5, PCGF6, PCMT1, PCNA, PDP1, PELP1, PHC1, PHC2, PHC3, PHF1, PHF10, PHF11, PHF12, PHF13, PHF14, PHF19, PHF2, PHF20, PHF20L1, PHF21A, PHF21B, PHF23, PHF3, PHF5A, PHF6, PHF7, PHF8, PHIP, PHRF1, PIWIL4, PKN1, PLA2G4B, POGZ, POLE3, PPARGC1A, PPM1G, PPP2CA, PPP4C, PPP4R2, PPP4R3A, PPP4R3B, PRDM1, PRDM10, PRDM11, PRDM12, PRDM13, PRDM14, PRDM15, PRDM16, PRDM2, PRDM4, PRDM5, PRDM6, PRDM7, PRDM8, PRDM9, PRG4, PRKAA1, PRKAA2, PRKAB1, PRKAB2, PRKAG1, PRKAG2, PRKAG3, PRKCA, PRKCB, PRKCD, PRKDC, PRMT1, PRMT2, PRMT3, PRMT5, PRMT6, PRMT7, PRMT8, PRMT9, PRPF31, PRR14, PSIP1, PWWP2A, PWWP2B, PYGO1, PYGO2, RAD51, RAD54B, RAD54L, RAD54L2, RAG1, RAG2, RAI1, RARA, RB1, RBBP4, RBBP5, RBBP7, RBX1, RCC1, RCOR1, RCOR3, RERE, REST, RING1, RIOX1, RIOX2, RLIM, RMI1, RNF168, RNF17, RNF2, RNF20, RNF217, RNF40, RNF8, RNMT, RPA3, RPH3A, RPS6KA3, RPS6KA4, RPS6KA5, RRP8, RSF1, RUVBL1, RUVBL2, RYBP, SAFB, SAP130, SAP18, SAP30, SAP30L, SATB1, SATB2, SCMH1, SCML2, SCML4, SENP1, SENP3, SET, SETD1A, SETD1B, SETD2, SETD3, SETD4, SETD5, SETD6, SETD7, SETDB1, SETDB2, SETMAR, SF3B1, SF3B3, SFMBT1, SFMBT2, SFPQ, SGF29, SHMT2, SHPRH, SIN3A, SIN3B, SIRT1, SIRT2, SIRT3, SIRT4, SIRT5, SIRT6, SIRT7, SKP1, SLF1, SMARCA1, SMARCA2, SMARCA4, SMARCA5, SMARCAD1, SMARCAL1, SMARCB1, SMARCC1, SMARCC2, SMARCD1, SMARCD2, SMARCD3, SMARCE1, SMN1, SMNDC1, SMYD1, SMYD2, SMYD3, SMYD4, SMYD5, SNAI2, SND1, SP1, SP100, SP110, SP140, SPEN, SPOP, SRCAP, SRSF1, SRSF3, SS18L1, SS18L2, SSRP1, STK31, STK4, SUDS3, SUPT16H, SUPT3H, SUPT6H, SUPT7L, SUV39H1, SUV39H2, SUZ12, SYNCRIP, TADA1, TADA2A, TADA2B, TADA3, TAF1, TAF10, TAF12, TAF1L, TAF2, TAF3, TAF4, TAF5, TAF5L, TAF6, TAF6L, TAF7, TAF8, TAF9, TAF9B, TARBP1, TBL1X, TBL1XR1, TCF19, TCF20, TDG, TDRD1, TDRD10, TDRD12, TDRD3, TDRD5, TDRD6, TDRD7, TDRD9, TDRKH, TERF2IP, TET1, TET2, TET3, TEX10, TFDP1, TFPT, THUMPD2, TLE1, TLE2, TLE4, TLK1, TLK2, TNP1, TNP2, TNRC18, TONSL, TOP2A, TOP2B, TP53, TP53BP1, TRDMT1, TRIM16, TRIM24, TRIM27, TRIM28, TRIM33, TRIM66, TRMT11, TRRAP, TSSK6, TTF2, TTK, TYW5, UBE2A, UBE2B, UBE2D1, UBE2D3, UBE2E1, UBE2H, UBE2N, UBE2T, UBN1, UBR2, UBR5, UBR7, UCHL5, UHRF1, UHRF2, UIMC1, USP11, USP12, USP15, USP16, USP21, USP22, USP3, USP36, USP44, USP46, USP49, USP7, UTY, VDR, VPS72, VRK1, WAC, WDR5, WDR77, WDR82, WSB2, XRCC1, YAF2, YEATS2, YEATS4, YWHAB, YWHAE, YWHAZ, YY1, ZBTB16, ZBTB33, ZBTB7C, ZCWPW1, ZCWPW2, ZFP57, ZGPAT, ZHX1, ZMYM2, ZMYM3, ZMYND11, ZMYND8, ZNF217, ZNF516, ZNF532, ZNF541, ZNF592, ZNF687, ZNF711, ZNHIT1, ZRANB3, ZZZ3
Column: 41419_2019_1310_MOESM4_ESM.xlsx-Hoja1-Supplementary_Table_1_-_Levels_of_expression_in_log2_scale_of_824_epigenetic_and
Caption: of a set of 824 known and predicted chromatin and epigenetic factors (Supplementary Table **S1**)  Supplementary Table S1

Paper: PMC6355934
